Paper: PMC12612395
Source: Rummagene, which extracts columns of genes from supplementary tables. Genes are given as human symbols even where the study used another organism, and not in the table's order.

Column: 262_2025_Article_4224.nxml-Table_3-Gene_name
Genes (13): C1QBP C3 CD63 CHUK DMBT1 ELANE ENTPD1 ICAM2 IL4 IL4R MFGE8 RB1 ROPN1

Column: 262_2025_4224_MOESM2_ESM.xlsx-STable1-Unnamed_5
Genes (11): ACTC1 ACVR1 APLP1 CD274 CD44 CDH2 CDKN2A COMP CRTAC1 CYP2J2 FLT4

Column: 262_2025_4224_MOESM2_ESM.xlsx-STable1-Unnamed_6
Genes (9): ACTG2 APOBEC3A CDH3 CHGB CTSE CXCL11 ERBB2 SFRP4 TWIST1

Column: 262_2025_4224_MOESM2_ESM.xlsx-STable1-Unnamed_7
Genes (10): APOBEC3B CNN1 ENO2 FGFR3 IDO1 KRT14 MMP7 MSN SGCD VIM

Column: 262_2025_4224_MOESM2_ESM.xlsx-STable1-Unnamed_8
Genes (9): APOBEC3G FOXA1 GNG4 KRT5 MYH11 NKG7 NR3C1 SAA1 ZEB1

Column: 262_2025_4224_MOESM2_ESM.xlsx-STable1-Unnamed_9
Genes (6): ARID1A GATA3 KRT6A MSI1 PDGFA PGM5

Column: 262_2025_4224_MOESM2_ESM.xlsx-STable1-Unnamed_10
Genes (5): B2M DSC2 KRT20 PEG10 RB1

Column: 262_2025_4224_MOESM2_ESM.xlsx-STable1-Unnamed_11
Genes (5): CALR DSG3 PLEKHG4B PPARG SLAMF6

Column: 262_2025_4224_MOESM2_ESM.xlsx-STable1-Unnamed_12
Genes (5): CIITA PI3 RND2 TAGAP UPK1A

Column: 262_2025_4224_MOESM2_ESM.xlsx-STable4-Supplementary_Table_4_Differential_gene_expression_between_PD-L1_IHC-positive_and_negative_cases_across_TPS_IC_and_CPS_scores; 262_2025_4224_MOESM2_ESM.xlsx-STable4-Unnamed_4; 262_2025_4224_MOESM2_ESM.xlsx-STable4-Unnamed_8
Genes (744): A2M ABCB1 ABL1 ACTC1 ACTG2 ACVR1 ADA ADORA2A AICDA AIRE AKT3 ALCAM AMBP ANP32B ANXA1 APLP1 APOBEC3A APOBEC3B APOBEC3G APOE APP ARG1 ARG2 ARID1A ATF2 ATG10 ATG12 ATG16L1 ATG5 ATG7 ATM B2M BAGE BATF BAX BCL10 BCL2 BCL2L1 BCL6 BID BIRC5 BLK BLNK BMI1 BST2 BTK BTLA C1QA C1QB C1QBP C1R C1S C2 C3 C3AR1 C4B C4BPA C5 C6 C7 C8A C8B C8G C9 CALR CAMP CARD11 CARD9 CASP1 CASP10 CASP3 CASP8 CCL1 CCL13 CCL14 CCL15 CCL17 CCL18 CCL19 CCL2 CCL20 CCL21 CCL22 CCL23 CCL24 CCL25 CCL26 CCL27 CCL28 CCL3 CCL3L1 CCL4 CCL5 CCL7 CCL8 CCND3 CCR1 CCR2 CCR3 CCR4 CCR5 CCR6 CCR7 CCR9 CCRL2 CD14 CD160 CD163 CD164 CD180 CD19 CD1A CD1B CD1C CD1D CD1E CD2 CD200 CD207 CD209 CD22 CD24 CD244 CD247 CD27 CD274 CD276 CD28 CD33 CD34 CD36 CD37 CD38 CD3D CD3E CD3G CD4 CD40 CD40LG CD44 CD46 CD47 CD48 CD5 CD53 CD55 CD58 CD59 CD6 CD63 CD68 CD7 CD70 CD74 CD79A CD79B CD80 CD81 CD83 CD84 CD86 CD8A CD8B CD9 CD96 CD99 CDH1 CDH2 CDH3 CDH5 CDK1 CDKN1A CEACAM1 CEACAM6 CEACAM8 CEBPB CFB CFD CFI CFP CHGB CHIT1 CHUK CIITA CKLF CLEC4A CLEC5A CLEC6A CLEC7A CLU CMA1 CMKLR1 CNN1 COL3A1 COLEC12 CR1 CR2 CREB1 CREB5 CREBBP CRP CRTAC1 CSF1 CSF1R CSF2 CSF2RB CSF3 CSF3R CT45A1 CTAGE1 CTCFL CTLA4 CTSE CTSG CTSH CTSL CTSS CTSW CX3CL1 CX3CR1 CXCL1 CXCL10 CXCL11 CXCL12 CXCL13 CXCL14 CXCL16 CXCL2 CXCL3 CXCL5 CXCL6 CXCL8 CXCL9 CXCR1 CXCR3 CXCR4 CXCR5 CXCR6 CYBB CYFIP2 CYLD CYP2J2 DDX43 DEFB1 DMBT1 DOCK9 DPP4 DSC2 DSG3 DUSP4 DUSP6 EBI3 ECSIT EGFR EGR1 ELANE ENG ENO2 EOMES EP300 EPCAM ERAP1 ERBB2 EWSR1 F12 F13A1 F2RL1 FADD FAS FCER1A FCER1G FCER2 FCGR1A FCGR2A FCGR2B FCGR3A FGFR3 FLT3 FLT3LG FLT4 FN1 FOS FOXA1 FOXJ1 FOXP3 FPR2 FUT5 FUT7 FYN GAGE1 GATA3 GNG4 GNLY GPI GTF3C1 GZMA GZMB GZMH GZMK GZMM HAMP HAVCR2 HCK HLA-A HLA-B HLA-C HLA-DMA HLA-DMB HLA-DOB HLA-DPA1 HLA-DPB1 HLA-DQA1 HLA-DQB1 HLA-DRB3 HLA-DRB4 HLA-E HLA-G HMGB1 HSD11B1 ICAM1 ICAM2 ICAM3 ICAM4 ICOS ICOSLG IDO1 IFI16 IFI27 IFI35 IFIH1 IFIT1 IFIT2 IFITM1 IFITM2 IFNA1 IFNA17 IFNA2 IFNA7 IFNA8 IFNAR1 IFNAR2 IFNB1 IFNG IFNGR1 IFNL2 IGF1R IGF2R IGLL1 IKBKB IKBKE IL10RA IL11 IL11RA IL12A IL12B IL12RB1 IL12RB2 IL13 IL13RA1 IL13RA2 IL15 IL15RA IL16 IL17A IL17B IL17F IL17RA IL17RB IL18 IL18R1 IL18RAP IL19 IL1A IL1B IL1R1 IL1R2 IL1RAP IL1RAPL2 IL1RN IL2 IL21 IL21R IL22 IL22RA1 IL22RA2 IL23A IL23R IL25 IL26 IL27 IL2RA IL2RB IL2RG IL32 IL33R IL34 IL36R IL3RA IL4 IL4R IL5 IL5RA IL6 IL6R IL6ST IL7 IL9 ILF3 INPP5D IRAK1 IRAK2 IRAK4 IRF1 IRF3 IRF4 IRF5 IRF7 IRF8 IRGM ISG15 ISG20 ITCH ITGA1 ITGA2 ITGA2B ITGA4 ITGA5 ITGA6 ITGAE ITGAL ITGAM ITGAX ITGB1 ITGB2 ITGB3 ITGB4 JAK1 JAK2 JAK3 JAM3 JAML KIR3DL1 KIR3DL2 KIT KLRB1 KLRC1 KLRC2 KLRD1 KLRF1 KLRG1 KLRK1 KRT14 KRT20 KRT5 KRT6A LAG3 LAIR2 LAMP1 LAMP2 LAMP3 LBP LCK LCN2 LCP1 LGALS3 LIF LILRA4 LILRA5 LILRB1 LILRB2 LILRB3 LRP1 LRRN3 LTA LTB LTBR LTF LTK LY86 LY9 LY96 LYN MAF MAGEA1 MAGEA12 MAGEA3 MAGEA4 MAGEB2 MAGEC1 MAP2K1 MAP2K2 MAP2K4 MAP3K1 MAP3K5 MAP3K7 MAP4K2 MAPK11 MAPK14 MAPK3 MAPK8 MAPKAPK2 MARCO MASP1 MASP2 MAVS MBL2 MCAM MEFV MERTK MFGE8 MICA MICB MIF MME MNX1 MPPED1 MR1 MRC1 MS4A1 MS4A2 MSI1 MSN MSR1 MST1R MUC1 MX1 MYD88 MYH11 NCAM1 NCF4 NCR1 NEFL NFATC1 NFATC2 NFATC3 NFATC4 NFKB1 NFKB2 NFKBIA NKG7 NLRC5 NLRP3 NOD1 NOD2 NOS2 NOTCH1 NR3C1 NRP1 NT5E NUP107 OAS3 OSM PASD1 PAX5 PBK PDCD1 PDCD1LG2 PDGFA PDGFC PDGFRB PECAM1 PGM5 PI3 PIK3CD PIK3CG PIN1 PLA2G1B PLA2G6 PLAU PLAUR PLEKHG4B PMCH PNMA1 POLR1G POU2AF1 POU2F2 PPARG PPBP PRAME PRF1 PRG2 PRKCD PRKCE PRM1 PSEN1 PSEN2 PSMB10 PSMB7 PSMB8 PSMB9 PSMD7 PTGDR2 PTGS2 PTPRC PVR PYCARD RAG1 RB1 REL RELA RELB REPS1 RIGI RIPK2 RND2 ROPN1 RORA RORC RPS6 RRAD RUNX1 RUNX3 S100A7 S100A8 S100B SAA1 SBNO2 SELE SELL SELPLG SEMG1 SERPINB2 SERPING1 SFRP4 SGCD SH2B2 SH2D1A SH2D1B SIGIRR SIGLEC1 SLAMF1 SLAMF6 SLAMF7 SLC11A1 SMAD2 SMAD3 SMPD3 SOCS1 SPA17 SPACA3 SPANXB1 SPINK5 SPN SPO11 SSX1 SSX4 STAT1 STAT2 STAT3 STAT4 STAT6 SV2A SYCP1 SYK SYT17 TAB1 TAGAP TAL1 TANK TAP1 TAP2 TAPBP TARP TBK1 TBX21 TCF7 TFE3 TFEB TFRC TGFB1 TGFB2 TGFBR2 THBD THBS1 THY1 TICAM1 TICAM2 TIGIT TIRAP TLR1 TLR10 TLR2 TLR3 TLR4 TLR5 TLR6 TLR7 TLR8 TLR9 TMEFF2 TNF TNFAIP3 TNFRSF10B TNFRSF10C TNFRSF11A TNFRSF11B TNFRSF12A TNFRSF13B TNFRSF13C TNFRSF14 TNFRSF17 TNFRSF18 TNFRSF1A TNFRSF1B TNFRSF4 TNFRSF8 TNFRSF9 TNFSF10 TNFSF11 TNFSF13 TNFSF13B TNFSF14 TNFSF15 TNFSF4 TNFSF8 TOLLIP TP53 TPSAB1 TPTE TRAF2 TRAF3 TRAF6 TREM1 TREM2 TTK TUBB2B TWIST1 TXK TXNIP TYK2 UBC ULBP2 UPK1A UPK2 USP9Y VEGFA VEGFC VIM XCL2 XCR1 YTHDF2 ZAP70 ZEB1 ZNF205

Column: 262_2025_4224_MOESM2_ESM.xlsx-STable6-Supplementary_Table_6_Differential_gene_expression_associated_with_clinicopathological_parameters
Genes (469): ABCB1 ACVR1 ADA ADORA2A AICDA AIRE ALCAM ANP32B ANXA1 APOBEC3A APOBEC3G APOE APP ARG2 ATF1 ATG10 ATG7 ATM AXL B2M BAGE BATF BAX BCL2L1 BLK BLNK BST1 BST2 BTLA C1QA C2 C3AR1 C4B C4BPA C7 C8A C9 CAMP CARD11 CARD9 CASP1 CASP3 CCL1 CCL14 CCL15 CCL17 CCL18 CCL19 CCL2 CCL20 CCL21 CCL22 CCL24 CCL26 CCL27 CCL28 CCL3 CCL3L1 CCL4 CCL5 CCR1 CCR2 CCR4 CCR5 CCR6 CCR7 CCR9 CCRL2 CD14 CD19 CD1B CD1C CD1E CD2 CD209 CD22 CD244 CD247 CD27 CD274 CD276 CD28 CD38 CD3D CD3E CD3G CD4 CD40 CD40LG CD44 CD48 CD5 CD55 CD59 CD6 CD68 CD7 CD74 CD79A CD79B CD80 CD83 CD8A CD8B CD96 CDH1 CDH5 CEACAM1 CEACAM8 CEBPB CFB CFD CFP CHGB CHUK CIITA CLEC4A CLEC4C CLEC6A CLU CMKLR1 COLEC12 CR2 CREB5 CREBBP CSF1R CSF2 CSF2RB CSF3R CTLA4 CTSE CTSG CTSH CTSL CTSS CTSW CXCL10 CXCL11 CXCL13 CXCL14 CXCL16 CXCL2 CXCL3 CXCL5 CXCL8 CXCL9 CXCR1 CXCR3 CXCR5 CXCR6 CYLD DEFB1 DMBT1 DSC2 DSG3 DUSP4 DUSP6 ECSIT EGFR EGR1 EGR2 ELANE ELK1 ENG EP300 ERAP1 ETS1 F2RL1 FCER1A FCER1G FCER2 FCGR1A FCGR2A FCGR3A FLT3 FLT4 FOXJ1 FOXP3 FPR2 FUT7 GATA3 GNG4 GNLY GTF3C1 GZMA GZMB GZMH GZMK GZMM HAMP HAVCR2 HCK HLA-A HLA-B HLA-C HLA-DMA HLA-DMB HLA-DOB HLA-DPA1 HLA-DPB1 HLA-DQA1 HLA-DQB1 HLA-DRA HLA-DRB3 HLA-E HLA-G HRAS ICAM1 ICAM3 ICAM4 ICOS IDO1 IFI16 IFI27 IFI35 IFIH1 IFIT2 IFNA2 IFNA7 IFNAR1 IFNB1 IFNG IFNL1 IGF2R IKBKB IKBKG IL10RA IL11 IL11RA IL12B IL12RB1 IL12RB2 IL13 IL13RA1 IL13RA2 IL16 IL17A IL17B IL17F IL18 IL18R1 IL18RAP IL1R2 IL1RAPL2 IL1RN IL21 IL21R IL22RA2 IL23A IL26 IL2RA IL2RB IL2RG IL32 IL33R IL34 IL36R IL4 IL4R IL5RA IL6R IL6ST IL7 IL7R IRAK2 IRF1 IRF4 IRF7 IRF8 IRGM ISG15 ISG20 ITGA4 ITGA6 ITGAL ITGAX ITGB3 ITK JAK1 JAK2 JAK3 JAM3 JAML KIR3DL1 KIR3DL2 KIT KLRB1 KLRC1 KLRC2 KLRD1 KLRF1 KLRG1 KLRK1 KRT14 LAG3 LAMP1 LAMP2 LAMP3 LCK LCP1 LIF LILRA4 LILRB2 LILRB3 LRRN3 LTA LTB LTBR LY9 LY96 LYN MAGEA3 MAGEA4 MAGEB2 MAGEC2 MAP2K1 MAP2K2 MAP2K4 MAP4K2 MAPK11 MAPK14 MAPK3 MAPK8 MAPKAPK2 MARCO MAVS MCAM MEFV MERTK MIF MME MNX1 MS4A1 MS4A2 MSN MUC1 MX1 NCF4 NCR1 NFATC2 NFATC3 NFATC4 NFKB1 NFKB2 NFKBIA NKG7 NLRC5 NLRP3 NOD2 NRP1 NT5E NUP107 OSM PAX5 PBK PDCD1 PDGFA PDGFRB PECAM1 PGM5 PI3 PIK3CD PIK3CG PLA2G6 PLAU PLAUR PMCH POLR1G POU2AF1 POU2F2 PPARG PRF1 PRG2 PRM1 PSEN2 PSMB10 PSMB7 PSMB8 PSMB9 PSMD7 PTGDR2 PTGS2 PTPRC PYCARD RAG1 REL RELB RIPK2 ROPN1 RRAD RUNX3 S100A12 S100A7 S100A8 SAA1 SBNO2 SELE SELL SELPLG SEMG1 SH2B2 SH2D1A SH2D1B SIGIRR SLAMF1 SLAMF6 SLAMF7 SLC11A1 SMPD3 SOCS1 SPANXB1 SPN SSX4 STAT1 STAT2 STAT4 STAT6 SYK TAB1 TAGAP TAP1 TAP2 TAPBP TARP TBX21 TFE3 TGFB2 TGFBR2 THBS1 THY1 TICAM1 TIGIT TIRAP TLR10 TLR2 TLR7 TMEFF2 TNFAIP3 TNFRSF10C TNFRSF11B TNFRSF12A TNFRSF13C TNFRSF14 TNFRSF17 TNFRSF1A TNFRSF1B TNFRSF4 TNFRSF9 TNFSF10 TNFSF18 TNFSF8 TOLLIP TPSAB1 TRAF6 TREM1 TREM2 TWIST1 TXK UBC ULBP2 UPK1A UPK2 VCAM1 VEGFC VIM XCL2 XCR1 ZAP70 ZEB1

Column: 262_2025_4224_MOESM2_ESM.xlsx-STable7-Supplementary_Table_7_Differential_gene_expression_associated_with_molecular_subtypes_of_UC
Genes (721): A2M ABCB1 ABL1 ADA ADORA2A AICDA AIRE AKT3 ALCAM AMBP ANP32B ANXA1 APOE APP ARG1 ARG2 ATF1 ATF2 ATG10 ATG12 ATG16L1 ATG5 ATG7 ATM AXL BAGE BATF BAX BCL10 BCL2 BCL2L1 BCL6 BID BIRC5 BLK BLNK BMI1 BST1 BST2 BTK BTLA C1QA C1QB C1QBP C1R C1S C2 C3 C3AR1 C4B C4BPA C5 C6 C7 C8A C8B C8G C9 CAMP CARD11 CARD9 CASP1 CASP10 CASP3 CASP8 CCL1 CCL11 CCL13 CCL14 CCL15 CCL16 CCL17 CCL18 CCL19 CCL2 CCL20 CCL21 CCL22 CCL23 CCL24 CCL25 CCL26 CCL27 CCL28 CCL3 CCL3L1 CCL4 CCL5 CCL7 CCL8 CCND3 CCR1 CCR2 CCR3 CCR4 CCR5 CCR6 CCR7 CCR9 CCRL2 CD14 CD160 CD163 CD164 CD180 CD19 CD1A CD1B CD1C CD1D CD1E CD2 CD200 CD207 CD209 CD22 CD24 CD244 CD247 CD27 CD274 CD276 CD28 CD33 CD34 CD36 CD37 CD38 CD3D CD3E CD3G CD4 CD40 CD40LG CD46 CD47 CD48 CD5 CD53 CD55 CD58 CD59 CD6 CD63 CD68 CD7 CD70 CD74 CD79A CD79B CD80 CD81 CD83 CD84 CD86 CD8A CD8B CD9 CD96 CD99 CDH1 CDH5 CDK1 CDKN1A CEACAM1 CEACAM6 CEACAM8 CEBPB CFB CFD CFI CFP CHIT1 CHUK CKLF CLEC4A CLEC4C CLEC5A CLEC6A CLEC7A CLU CMA1 CMKLR1 COL3A1 COLEC12 CR1 CR2 CREB1 CREB5 CREBBP CRP CSF1 CSF1R CSF2 CSF2RB CSF3 CSF3R CT45A1 CTAG1B CTAGE1 CTCFL CTLA4 CTSG CTSH CTSL CTSS CTSW CX3CL1 CX3CR1 CXCL1 CXCL10 CXCL11 CXCL12 CXCL13 CXCL14 CXCL16 CXCL2 CXCL3 CXCL5 CXCL6 CXCL8 CXCL9 CXCR1 CXCR2 CXCR3 CXCR4 CXCR5 CXCR6 CYBB CYFIP2 CYLD DDX43 DEFB1 DMBT1 DOCK9 DPP4 DUSP4 DUSP6 EBI3 ECSIT EGR1 EGR2 ELANE ELK1 ENG ENTPD1 EOMES EP300 EPCAM ETS1 EWSR1 F12 F13A1 F2RL1 FADD FAS FCER1A FCER1G FCER2 FCGR1A FCGR2A FCGR2B FCGR3A FEZ1 FLT3 FLT3LG FN1 FOS FOXJ1 FOXP3 FPR2 FUT5 FUT7 FYN GAGE1 GNLY GPI GTF3C1 GZMA GZMB GZMH GZMK GZMM HAMP HAVCR2 HCK HLA-A HLA-B HLA-C HLA-DMA HLA-DMB HLA-DOB HLA-DPA1 HLA-DPB1 HLA-DQA1 HLA-DQB1 HLA-DRA HLA-DRB3 HLA-DRB4 HLA-E HLA-G HMGB1 HRAS HSD11B1 ICAM1 ICAM2 ICAM3 ICAM4 ICOS ICOSLG IDO1 IFI16 IFI27 IFI35 IFIH1 IFIT1 IFIT2 IFITM1 IFITM2 IFNA1 IFNA17 IFNA2 IFNA7 IFNA8 IFNAR1 IFNAR2 IFNB1 IFNG IFNGR1 IFNL1 IFNL2 IGF1R IGF2R IGLL1 IKBKB IKBKE IKBKG IL10 IL10RA IL11 IL11RA IL12A IL12B IL12RB1 IL12RB2 IL13 IL13RA1 IL13RA2 IL15 IL15RA IL16 IL17A IL17B IL17F IL17RA IL17RB IL18 IL18R1 IL18RAP IL19 IL1A IL1B IL1R1 IL1R2 IL1RAP IL1RAPL2 IL1RN IL2 IL21 IL21R IL22 IL22RA1 IL22RA2 IL23A IL23R IL24 IL25 IL26 IL27 IL2RA IL2RB IL2RG IL3 IL32 IL33R IL34 IL36R IL3RA IL4 IL4R IL5 IL5RA IL6 IL6R IL6ST IL7 IL7R IL9 ILF3 INPP5D IRAK1 IRAK2 IRAK4 IRF1 IRF2 IRF3 IRF4 IRF5 IRF7 IRF8 IRGM ISG15 ISG20 ITCH ITGA1 ITGA2 ITGA2B ITGA4 ITGA5 ITGA6 ITGAE ITGAL ITGAM ITGAX ITGB1 ITGB2 ITGB3 ITGB4 ITK JAK1 JAK2 JAK3 JAM3 JAML KIR3DL1 KIR3DL2 KIR3DL3 KIT KLRB1 KLRC1 KLRC2 KLRD1 KLRF1 KLRG1 KLRK1 LAG3 LAIR2 LAMP1 LAMP2 LAMP3 LBP LCK LCN2 LCP1 LGALS3 LIF LILRA1 LILRA4 LILRA5 LILRB1 LILRB2 LILRB3 LRP1 LRRN3 LTA LTB LTBR LTF LTK LY86 LY9 LY96 LYN MAF MAGEA1 MAGEA12 MAGEA3 MAGEA4 MAGEB2 MAGEC1 MAGEC2 MAP2K1 MAP2K2 MAP2K4 MAP3K1 MAP3K5 MAP3K7 MAP4K2 MAPK1 MAPK11 MAPK14 MAPK3 MAPK8 MAPKAPK2 MARCO MASP1 MASP2 MAVS MBL2 MCAM MEF2C MEFV MERTK MFGE8 MICA MICB MIF MME MNX1 MPPED1 MR1 MRC1 MS4A1 MS4A2 MSR1 MST1R MUC1 MX1 MYD88 NCAM1 NCF4 NCR1 NEFL NFATC1 NFATC2 NFATC3 NFATC4 NFKB1 NFKB2 NFKBIA NLRC5 NLRP3 NOD1 NOD2 NOS2 NOTCH1 NRP1 NT5E NUP107 OAS3 OSM PASD1 PAX5 PBK PDCD1 PDCD1LG2 PDGFC PDGFRB PECAM1 PIK3CD PIK3CG PIN1 PLA2G1B PLA2G6 PLAU PLAUR PMCH PNMA1 POLR1G POU2AF1 POU2F2 PPBP PRAME PRF1 PRG2 PRKCD PRKCE PRM1 PSEN1 PSEN2 PSMB10 PSMB7 PSMB8 PSMB9 PSMD7 PTGDR2 PTGS2 PTPRC PVR PYCARD RAG1 REL RELA RELB REPS1 RIGI RIPK2 ROPN1 RORA RORC RPS6 RRAD RUNX1 RUNX3 S100A12 S100A7 S100A8 S100B SAA1 SBNO2 SELE SELL SELPLG SEMG1 SERPINB2 SERPING1 SH2B2 SH2D1A SH2D1B SIGIRR SIGLEC1 SLAMF1 SLAMF7 SLC11A1 SMAD2 SMAD3 SMPD3 SOCS1 SPA17 SPACA3 SPANXB1 SPINK5 SPN SPO11 SPP1 SSX1 SSX4 ST6GAL1 STAT1 STAT2 STAT3 STAT4 STAT5B STAT6 SYCP1 SYK SYT17 TAB1 TAL1 TANK TAP1 TAP2 TAPBP TARP TBK1 TBX21 TCF7 TFE3 TFEB TFRC TGFB1 TGFB2 THBD THBS1 THY1 TICAM1 TICAM2 TIGIT TIRAP TLR1 TLR10 TLR2 TLR3 TLR4 TLR5 TLR6 TLR7 TLR8 TLR9 TMEFF2 TNF TNFAIP3 TNFRSF10B TNFRSF10C TNFRSF11A TNFRSF11B TNFRSF12A TNFRSF13B TNFRSF13C TNFRSF14 TNFRSF17 TNFRSF18 TNFRSF1A TNFRSF1B TNFRSF4 TNFRSF8 TNFRSF9 TNFSF10 TNFSF11 TNFSF12 TNFSF13 TNFSF13B TNFSF14 TNFSF15 TNFSF18 TNFSF4 TNFSF8 TOLLIP TP53 TPSAB1 TPTE TRAF2 TRAF3 TRAF6 TREM1 TREM2 TTK TXK TXNIP TYK2 UBC ULBP2 USP9Y VCAM1 VEGFA VEGFC XCL2 XCR1 YTHDF2 ZAP70 ZNF205
